Paper: PMC9884329
Gene lists read by software from the paper's tables and supplementary files (Rummagene). Names were converted to human gene symbols, whatever the organism studied; row order is not kept.

Column: 13205_2023_Article_3477.nxml--Gene
Caption: A total of six candidate cytokine genes from Th**1**  Details of mRNA primers used for studying expression patterns of cytokine genesIL2IL4IL6IL10GMCSFINFGGAPDH
Genes (6): IL4 IL2 IL10 GAPDH IL6 CSF2
